Paper: PMC12067086
Source: Rummagene, which extracts columns of genes from supplementary tables. Genes are given as human symbols even where the study used another organism, and not in the table's order.

Column: dmm-18-052024-TableS3.xlsx-POSITIVE-Unnamed_0
Genes (736): TBL1XR1, TRPS1, MIA2, ZNF331, RACK1, TMBIM6, SLC38A1, CAB39, CXADR, RHOB, EIF1AX, GALNT11, CA2, FYB2, RAB11B, EP300, C12orf75, PGCKA1, RTN4, CA12, PFDN5, SGMS2, SRGAP3, ERBB4, DIPK2B, LYN, GSTP1, MYO15B, PTPN3, ASCC3, BSG, TSPAN4, ENAH, TACSTD2, DAB1, WWC1, EIF5B, FLNA, HLA-A, EPS8, FAM107B, SLC44A1, RALGPS2, MGLL, TNS3, TNC, TRABD2B, EIF1, RBBP8, RPL27A, RHEX, PKD2, ACSL4, SLC11A2, XKR4, CCSER1, PTPRC, HMGB1, CD2AP, GULP1, ITGB8, USP36, PPP2R1A, SLIT3, SLC19A2, AGFG1, KITLG, ACIN1, KLF6, KRT19, GK5, PDE7B, IFRD1, THBS1, LGR4, STK32B, PSD3, DACH1, FREM1, ERGIC3, TENM3, PDE5A, NUCLEOLIN, TBC1D14, DCDC2, PTPN13, KCNJ16, COL1A2, ADK, RBM47, NR2F2, SIM1, PRRC2B, PDE1C, SNTB1, PAX2, COL4A3, PCBP2, FHL2, HNRNPK, CHL1, RPL8, ARHGAP15, TMSB4X, PDXK, TAPBP, IVNS1ABP, CTSD, CTSZ, JUN, PRKAA2, UHMK1, NPNT, RAB3IP, AHNAK, RNF149, NEDD4L, RPL23, MMP7, FAM20A, CPVL, SHROOM3, NFATC2, GNAI1, MAPK1IP1L, UBA52, MUC20, SPP1, P3H2, ETNK1, ZFAND6, TMTC2, RBM25, ABCC5, MUC1, MYO10, CD44, SLC20A2, HDAC4, SLC16A10, FIGN, MCF2L, NFKBIZ, SLC14A2, ESYT2, SLC39A10, RPL5, SIPA1L1, STS, MBP, CCN2, CCN1, UBE2D2, MYL6, SGMS1, EPCAM, PAX8, ITSN1, PARD3B, MET, CYRIB, C6orf62, TOP6BL, WTAP, TSPAN12, SOD2, CD24, EFNA5, RPL29, ATP6V0D2, SEPTIN11, ALPK2, COL3A1, GNS, TTC3, PLXNB2, RLF, HHAT, PPP1R12B, ABCC3, MYL12B, TTC39C, ZBTB7A, IGFBP7, KCNT2, H3-3B, COTL1, TMEM51, RALGPS1, PPARGC1A, GPCPD1, DARS1, CHD3, CLU, RPL36, CDH16, TMEM123, BACH1, DAZAP1, PLEC, GPC4, LIMS1, NNMT, GALNT7, SPOPL, RPL13A, TP53BP2, PEBP1, DOP1B, CCDC148, SCNN1G, NHS, RPL34, DOCK11, RNF150, MORF4L2, SORL1, PRRC2C, DMD, ZNF217, SLC7A1, ARHGAP24, BLNK, ANXA5, RPL37, LTBP3, PRKAG2, STON2, ADSS2, ESRRG, RPL15, ZEB2, NDUFA10, TSPAN5, ENO1, ADGRG6, ZPLD1, FGF13, PARD3, EIF4G2, LTF, KCNIP4, SOX6, BNC2, CHST15, PAG1, RPL17, EGR1, TFRC, CLDN1, GLCCI1, AOAH, PARP8, ANTXR1, ARHGEF38, PACRG, OSBPL10, SAMD5, PROM1, HS3ST1, FAM193B, PKM, RPS6, BMPR1B, DLGAP1, AIF1L, VCL, STAB1, CPEB2, RPLP1, HLA-B, HSP90B1, DAZAP2, GAREM1, HOMER1, LRP1B, SNX2, TPT1, RAPGEF3, PDGFC, GAK, MACC1, PAPPA, AP1S3, TET2, CACNA1D, C3, WASHC1, NRG1, GPC6, DCBLD2, TMEM178B, FRAS1, RPS25, NOTCH2, GK, APLP2, CHP1, ASTN2, MACROD2, DSE, GRIP1, DNAH7, DAPK1, CMSS1, GPRIN3, ARHGAP18, COL27A1, ITGA2, RUNX1, RNF19A, TMEM117, PARD6B, IER3, PTPN11, NR4A3, TGOLN2, HSPB1, CTTN, CD81, CCNI, ANXA1, HM13, GPI, RPL9, CLINT1, PRPF38B, FARP1, ZBTB44, TSPAN1, DNAH14, TOX, FAM110B, MYLK, DPY19L2, FOSB, FHIT, SDC4, CRYBG1, ZFP36L1, SEPTIN9, ALDH1A2, SDC2, PDE4D, RPS16, ACTB, CSDE1, EPB41L1, RHOBTB3, STRBP, ATP6V0A4, LDHA, CPED1, MCU, PRKACB, CTTNBP2, MAP3K21, LDHB, PHLDB2, ATP2B1, LARP4B, VIM, RETREG1, CALR, COL18A1, SRRM2, INPP4B, PTMS, PLEKHA1, PTH2R, LAPTM4B, RPL13, NRIP1, NRXN3, FAM3C, PTP4A2, ROR2, CANX, CHD2, FRK, OLA1, KIZ, ARHGAP6, RPS4X, NUMA1, EPB41L5, RPLP2, TGFBR1, SOX4, CYS1, FHOD3, GLS, KCNMA1, TNXB, COL6A2, SESN3, SGPP1, RPN2, MYH10, ELF3, GPX3, FOXP2, COBLL1, TRAM1, KLHL13, AGBL4, MALT1, ATF7IP, CXCL14, ASPH, CSGALNACT1, RPL21, BRD4, MAP7, RPL37A, PPDPF, TRHDE, RPS24, TSPAN3, FYB1, METAP2, LGALS3, PID1, CLIP4, KYNU, KCTD1, RNF11, ULK1, SHTN1, MDM2, LYPLA1, PPP2R3A, MANBA, EEF2, C1RL, FREM2, SLC12A7, NPC1, PKHD1, SCN2A, TNFAIP8, CPM, CLMN, ARHGAP32, COL4A5, ZNF462, LITAF, ADAMTSL3, EIF4B, TASP1, ACTN4, PTMA, PRKG1, TENT5A, PATJ, CALM2, LNPEP, RHOT2, MFHAS1, B2M, BMP2K, SSH2, SLC35F5, HLA-DRA, VAV3, LRRK2, MSR1, RPL28, RPL3, ATF3, BRD7, TNFRSF19, GRHL2, COL4A4, TOX3, LCORL, GLIS3, SUCO, SPATA6L, CRIP2, ATP6V0C, VAV2, CDC42, ARID5B, NR6A1, S100A6, RBFOX1, RPS17, PDE1A, SYTL2, CDH1, RAB31, WDR1, GRN, ITGB6, WFDC2, TMSB10, DMXL2, ANXA11, RDH10, ELK4, CDC42SE2, IQGAP2, SLC26A7, CNTN4, PLCH1, GABBR1, LAMC2, POLR2A, RPL39, ATF4, ABTB2, TMEM259, CELF2, RPS18, DAP, RBPJ, PISD, DDX39B, UBE2E2, SMAD3, KCNJ3, RPLP0, NUCKS1, NCEH1, LMO7, ANXA2, DIP2C, JUND, MYO3B, NOX4, CDH6, KANSL1L, TPST1, ZFAND5, EPHA7, CCPG1, ATP1B3, INTS1, IMMP2L, HIF1A, SPAG16, HGSNAT, DYNC2LI1, MYL9, TBX2, BCAM, ATP11B, ARHGDIA, SDK1, FNDC3A, ACSS3, LSAMP, SPINT2, ILF3, PSAP, EEF1A1, DYNC2H1, RARRES1, MITF, SLC49A4, CFAP221, RPS11, NAALADL2, PCNX2, KSR2, MBD3, RPL41, ANKRD13A, BMPR1A, GOPC, ATP1B1, KCTD8, ANKRD10, TFCP2L1, CLNK, ANK3, FAT1, MT-CO1, ZHX2, BIRC3, MINDY2, PTBP3, SEMA3C, PRKCI, PIM3, SGPP2, SCIN, MAGED1, TPD52L1, YWHAZ, HSP90AA1, ANKS1B, KIF26B, GATA3, TPM1, RAB11FIP1, ADIRF, MCTP2, GOLGA8B, VMP1, DOCK7, FAM20C, JUP, ATRNL1, CREM, UGT2B7, TRIR, TGFB2, KCNQ1, VPS41, YWHAB, LAPTM4A, EZR, XYLT1, DTNA, CRISPLD2, MOB1B, JADE1, SHANK2, SLC38A10, BCKDHB, RNF24, TBC1D4, ADGRF1, MAP3K5, RALYL, FHIP1A, FMN1, SYNCRIP, SAMD12, PFKFB3, RERG, IQCH, IGF2R, DLG2, FOS, LAMB1, PXDN, PIK3C2G, ARHGAP42, PLEKHA5, CCL2, LENG8, ATP11A, SKAP1, DOCK5, NFAT5, DOCK8, PABPN1, MAL, HNRNPC, RPL35, PAPPA2, PDIA3, PFKP, BICC1, LAMP1, SEMA5A, SPRED1, MYEF2, ABCA5, PABPC4, CSRP1, MAP3K1, ITM2B, AHI1, DOCK10, CCDC198, RBPMS, PTPRD, SNX24, CD63, BCL2, RHOQ, SINHCAF, MYO5B, D2HGDH, EPB41, TNFSF10, PRRC2A, ROBO2, PCDH7, VCAN, EEF1G, STK33, SUSD1, TRIM2, KDM5A, PABPC1, EEF1D, PAWR, TNIK, PTGER3, CTSB, ACTG1, ADGRG1, PDE3B, LYPLAL1, NLGN1, KAZN, NEGR1, RPS14, AMFR, TAGLN2, LRBA, OXR1, TNFRSF11B, PCBP1, FXYD2, GALNT1, MYO1B, PPIA, YAP1, PRKAR1A, RORA, UBC, STAM, COL12A1, PLEKHH2, IPCEF1, SUPT5H, PALLD, SLIT2, EML4, SUPT3H, NAMPT, PIGR, ANXA4, FAAH2, HNF1B, MAPK10, ATP6AP2, GRB14, SERPING1, NARS2

Column: dmm-18-052024-TableS3.xlsx-NEGATIVE-Unnamed_0
Genes (522): DKK2, THSD7A, ADGRB3, ACER2, SH3RF2, EML1, KDR, DNAJC1, UMOD, VGLL4, NUDT4, CYTH3, SYT1, ABCC1, SGK1, RBMS2, GIPC2, MMP28, PACSIN2, SH3BP4, FNIP2, GARRE1, RPS6KA2, NMD3, RPGR, NEDD9, CCSER2, PTPRB, FXYD6, ADAMTS9, SLC4A4, FYN, SORBS2, TMEM204, UNC13B, HEG1, RAPGEF5, SLC12A1, ARHGAP26, ZNF438, SLC5A4, PTPRE, ABL2, ABCG1, PDIA5, EMP1, UTRN, STARD13, SYNPO, EXOC6, TCF12, CRADD, FAM107A, MCTP1, ERG, YES1, PRKCH, SNTG2, PLPP3, RIMKLB, WNT2B, ADGRF5, NLRP1, SPC25, APBB2, ZNF451, RAPGEF1, ARHGEF3, TDRD10, GNA14, PHACTR1, ABI3BP, CXCL2, CPXM2, FKBP5, PLEKHG1, TBC1D1, ADAMTS6, CADPS2, ETS1, PARVB, CD58, NOTCH4, CD9, TACC1, RIPOR2, EPAS1, CCDC3, CAV1, FAT4, GNB4, SYNJ2, NALF1, ABLIM3, WWTR1, PLPP1, SRGN, TOX2, TTC28, SLC13A3, IFI44L, BMP6, CFLAR, ARRDC2, ABLIM1, ASS1, DUSP1, CD34, PLSCR4, ELN, RASAL2, ATP2A3, ITGA8, KCNN3, EFNB2, ZNF366, LRP6, PODXL, PDGFD, NRG3, FRMD4B, RASGRP3, GFOD1, GJA5, MEIS2, IFT140, AFF1, PRDM16, BMPR2, SASH1, ALCAM, GRB10, CNTNAP3, RILPL2, MRTFB, NFIA, NKAIN2, HERPUD1, SPECC1, SLC22A23, NOVA2, TM4SF1, KIAA1671, PCDH9, MAP2, TEK, SNRK, ACACB, JCAD, FGF2, PTGIS, KIAA1549L, NCALD, HIP1, GATA6, ABR, MAP4, DENND3, HMCN1, RYR3, PRKX, SOX5, SWAP70, PCDH17, SEMA3G, SULF1, PLD1, NCOA3, KIF13A, ANKRD33B, TIMP3, LTBP4, AGTPBP1, TMEM233, PTPRM, CDIN1, CDK17, EXOC6B, LRRC8C, SOCS2, ITSN2, WWC3, TMOD1, SLCO2A1, RNF115, TSHZ2, TGFBR2, IKBKB, DDX60L, MEF2C, PBX1, FCHSD2, ITGA9, PCSK5, IFI44, LIFR, ATP13A3, HPCAL1, KLHL5, EMCN, FBLN5, HECW2, FRYL, AFAP1L1, CPNE5, HIF3A, DOCK4, IL33, RB1, SPAAR, PREX1, SLC45A4, PLCB4, SPRED2, CPAMD8, FBXL7, LRIG1, SENP7, IGFBP3, ENTPD1, STK24, ITPR2, EXOC2, SH2D3C, EPB41L2, SH3PXD2B, CHN1, FOXN2, TANC2, CRIM1, JAG1, CDC42BPA, ZBTB16, ST3GAL3, NXN, CFAP54, LMCD1, IRAK3, NOSTRIN, TSPAN7, XAF1, PIK3R3, ELK3, DOCK9, MOSMO, CDH5, KLF4, SMAD7, CTTNBP2NL, LRIG3, CPNE8, SLC16A9, ANKS1A, SMAD9, SPTBN1, SH3KBP1, CAVIN2, SH2B3, DCLK1, RXFP1, PLCL1, TCF4, SEMA6A, IPO11, TPST2, RPS6KA5, KLF2, NASP, ITPRIP, TJP1, PTPRG, RGS3, ELMO1, SPATA13, RFC3, EPHA4, CALCRL, SETBP1, PLXDC2, STARD9, GNAQ, GASK1B, GPC5, TAMALIN, RBFOX2, CRACDL, PECAM1, ARHGAP17, IGFBP5, RBMS3, SLC5A12, FILIP1, EEPD1, ARHGAP31, HYAL1, ULK4, EBF1, ATOSA, IL6ST, CMTM8, LHFPL6, NAV1, ZNF423, DGKE, CNKSR3, PEAK1, SEC14L1, GCNT2, PDCD4, ENG, NKTR, PLXNA2, PKN3, CTNNB1, HIVEP3, CD109, TACR1, CHSY1, NOD1, EGF, DNM3, SMAD6, CFAP161, PTPN14, LYPD6B, ASRGL1, TMTC1, DNAJC18, PRSS23, ST6GALNAC3, KLF9, DLL4, RHOJ, GRAMD1B, EXT1, LDB2, RASGRF2, CNTNAP3B, LIMCH1, GMDS, ADD1, FGD5, CEACAM1, IFNAR2, GIMAP8, ERC1, CARMIL1, ITGA5, SERPINE2, SYN3, ATP8B1, WARS1, ADAMTS1, ELF2, BCR, KLF12, RIN2, CSRNP1, PIK3C2A, CRHBP, TBC1D8, INPP1, SMURF2, FLT1, FAR2, TECPR1, LDLRAD4, APP, AKT3, TANC1, PIP4K2A, NR2C2, NHSL1, PKIG, ADAM15, TGM2, FKBP1A, RARB, PLCG2, KAT6A, NEDD4, EMP2, CUBN, CCDC85A, FGF12, GLI3, WNT5B, CNST, MTUS1, EPB41L3, CHIC2, TCF7L1, MAST4, ITPKC, LTBP1, ARID5A, NHERF2, EVA1C, PDGFB, ARL15, KCNQ3, FRMD3, FBLIM1, MYRIP, RFTN1, RELL1, RNF144B, FGFR1, HDGFL3, SNED1, GUCY1A1, RUNX1T1, ZNF804B, PIK3C2B, CPEB3, SNCAIP, PCDH15, SHE, PCED1B, PDE3A, FAM241A, STOM, CLDN5, KIAA1217, ARGLU1, TSHZ3, VEGFC, NUCB2, FNBP1, ATXN3, FLNB, FBXO21, RFTN2, MCC, ROR1, MYO9B, DDIT4, IL15RA, MBNL1, NUAK1, ASAP1, SHROOM4, LRCH1, CRYBG3, CHRM3, RGL1, MTSS1, CC2D2B, CLEC1A, PTPN12, DDX60, CFH, SYNE1, KLF7, RAPGEF2, RALGAPA2, ANO6, APOL3, CPT1A, FBN1, BMX, ADARB1, SORCS1, SOX13, TSC22D3, ENPP2, HMBOX1, SP100, ADGRL2, RBMS1, PALMD, PTK2, ZEB1, PDZD2, SYNE2, PPP3CC, FUT8, LYST, TNS2, SH3D19, ZDHHC14, ARAP3, ADGRL4, RIGI, PLAT, ST8SIA6, PELI1, ATP2B4, AP1S2, CCNY, ERRFI1, PREX2, AQP1, CYYR1, GAS6, COL8A1, ADIPOR2, ITPR1, DDX5, F8, RAPGEF4, LIMK2, BTNL9, NTN4, MSI2, CALCOCO2, KCNMB4, PPM1D, PDS5B, PPP1R16B, TSPAN2, SH3RF3, TIE1, DHRS3, MSRB3, PLCB1, MYO1E, DEPP1, ACSM2B, PRKCE, CDH13, TSPAN9
